Source: Rummagene, which extracts columns of genes from supplementary tables. Genes are given as human symbols even where the study used another organism, and not in the table's order.

Genes (6): CCL13, CCL2, CCL7, CCL8, CSF1, CSF2
Column: ijms-22-09212.nxml--Target

Paper: PMC8430926
